Paper: PMC7081711
Source: Rummagene, which extracts columns of genes from supplementary tables. Genes are given as human symbols even where the study used another organism, and not in the table's order.

Column: 13073_2020_724_MOESM2_ESM.xlsx-cor0_7_all_classes_in_protein_c-Supplementary_Table_S1_List_of_CLL-specific_protein-coding_genes
Caption: To identify CLL-specific protein-coding genes, disease-specific methylation events were overlapped with promoter regions (− **2**)  Table S1, list of CLL-specific protein-coding genes
Genes (93): ACTL10, ADHFE1, ALDH5A1, ANKIB1, ANXA9, APOD, BTBD19, BTBD3, CABLES1, CASS4, CD2, CD276, CD5, CELSR1, CHMP6, CLEC17A, CLNK, CTLA4, CTNNA1, DCAF6, DCLK2, DDX25, DGKA, DGKG, DNPH1, ECI1, ERI1, EVA1B, F5, FAM114A1, FCER2, FGR, FMOD, GFI1, GGACT, HCAR1, HENMT1, IDUA, IFI16, IGFBP4, IL10RA, INPP1, IPCEF1, IRF2, KCNN4, KHDRBS3, KSR2, LAG3, LAX1, LCK, LFNG, LILRB4, LYPD8, MNMIP1, MRPL52, MTG2, NOD2, OAS1, PABPN1L, PACC1, PANK1, PGGHG, PLBD1, POLR3GL, PPP1R3E, PRAG1, PRDM11, PYCARD, PYHIN1, RHEX, RINL, ROR1, SAMD7, SH3BP5, SLC25A45, SLC35D2, SPN, SRGAP3, SRGN, STAP2, TESC, TESPA1, TIGIT, TK2, TMEM154, TMEM71, TNFSF13B, TOX2, TRAF1, TTC31, TYROBP, WSB2, ZAP70

Column: 13073_2020_724_MOESM3_ESM.xlsx-SE-associated_genes-Supplementary_Table_S2_List_of_super-enhancer_associated_protein_coding_genes
Caption: (SE)-associated genes. A full list of identified SE-associated genes is available in Additional file **3**  Table S2, list of super-enhancer-associated protein coding genes
Genes (185): ABCB10, ACBD3, ACSF3, ACTG1, ADRB2, ADTRP, AIM2, AKAP8, ANKRD33B, ARAP1, ARFRP1, ARID1A, ARL4C, ATOX1, ATP11A, ATP6V0D1, ATXN1, B3GNT3, BICD1, BIN3, BLNK, BSG, CABLES1, CACNB2, CAPN12, CBX7, CCDC88A, CD200, CD5, CDIP1, CDIPT, CDK14, CELSR1, CHD7, CHIT1, CHMP4A, CLIC4, CLNK, COL9A2, COMMD3-BMI1, COQ10A, CORO6, COTL1, COX4I1, CREBBP, CRTC1, CTLA4, CTSH, DAD1, DCLK2, DEGS2, DENND4A, DGKA, DGKG, DNMBP, DNPH1, ECHDC3, ECI1, EP300, EPS8L2, ERCC1, FAM167A, FAM222B, FASTKD4, FFAR1, FGD3, FMNL1, FOXN2, FOXP1, FRY, GAB1, GATAD2A, GDF7, GFUS, GNLY, GPT2, GPX1, GRAMD1B, GTSF1L, HEATR6, HS3ST1, IL10RA, IL17RB, IL24, IL2RA, IL6R, INO80B, INPP5F, IRF2, IST1, ITPR1, JDP2, KAT6B, KCNN4, KCTD18, KLHDC9, KMT2E, KSR1, KSR2, LAG3, LFNG, LIX1L, LRRC25, MAP3K14, MCFD2, MEF2A, MMS19, MS4A6A, MSI2, MYO1C, OGDH, PARP12, PDCD1, PEX26, PHTF1, PITPNM2, PLXND1, POC1A, POLDIP3, PPP6R3, PPTC7, PRKCD, PSMD3, PTP4A2, RAB43, RAI1, RASGRF1, RELA, RFC5, RGS10, RLF, RNF214, RNF4, ROR1, RPUSD2, RREB1, RSAD1, RUNX3, SAMD8, SBNO1, SELPLG, SEMA4A, SEMA4D, SERINC5, SFMBT1, SH3BP5, SKAP1, SLA, SLC25A19, SLC38A12, SMAD3, SMCO4, SNX18, SNX9, SPOCK2, SRGN, STAMBPL1, STAP2, STRN4, TAMALIN, TESC, TET3, TGFBI, TGFBR3, TGIF1, TMBIM1, TMEM154, TMEM222, TNFRSF1B, TNIP2, TOX2, TPST2, TRAK1, TRAM2, TRAPPC10, TRAPPC2L, USP7, VXN, WNT3, XXYLT1, ZAP70, ZFPM1, ZHX2, ZNF710, ZPBP2

Column: 13073_2020_724_MOESM6_ESM.xlsx-Sheet_1-Supplementary_Table_S5_List_of_epigenetic_regulators
Caption: are targeting epigenetic regulators, the comprehensive list of epigenetic regulators was used (Additional file **6**)  Table S5, list of epigenetic regulators
Genes (496): ACTL6A, ACTL6B, AICDA, ALKBH1, ALKBH3, ANKRD28, ANKRD44, ANKRD52, APOBEC1, ARID1A, ASH1L, ASH2L, ASXL1, ASZ1, ATM, ATR, ATRX, ATXN7, ATXN7L3, AURKA, AURKB, AURKC, BACC1, BAHD1, BAP1, BARD1, BAZ1B, BAZ2A, BNIP3, BPTF, BRCA2, BRCC3, BRD1, BRDT, BRPF3, BTAF1, BTD, BUB1, CARM1, CBX3, CBX4, CDK17, CDK2, CDK3, CDK5, CDK8, CDKN2A, CDY1, CDY2A, CDYL, CENPA, CENPH, CENPI, CENPK, CENPN, CENPO, CENPP, CENPQ, CENPU, CENPV, CHD1, CHD1L, CHD2, CHD3, CHD4, CHD5, CHD6, CHD7, CHD8, CHD9, CHEK1, CHRAC1, CHUK, CLOCK, CREBBP, CXXC1, DAPK3, DDB1, DDB2, DMAP1, DNMT1, DNMT3A, DNMT3B, DNMT3L, DOT1L, DPF1, DPF2, DTX3L, DUSP1, DZIP3, EED, EHMT1, EHMT2, ELP3, ELP4, EP300, EP400, EPC1, EPC2, ERCC6, EYA1, EYA2, EYA3, EYA4, EZH1, EZH2, FBXO10, FOS, FOXA1, FSHR, FTO, FYN, GADD45A, GADD45B, GATAD2A, GATAD2B, GNAS, GSK3B, GTF3C4, H1-0, H1-10, H1-7, H1-8, H2AB2, H2AB3, H2AC1, H2AC11, H2AC12, H2AC14, H2AC15, H2AC16, H2AC17, H2AC18, H2AC20, H2AC21, H2AC25, H2AC4, H2AC6, H2AC7, H2AC8, H2AJ, H2AX, H2AZ1, H2AZ2, H2BC1, H2BC11, H2BC12, H2BC13, H2BC14, H2BC15, H2BC17, H2BC18, H2BC21, H2BC26, H2BC3, H2BC5, H2BC9, H2BW1, H3-3B, H3-4, H3-5, H3C1, H3C10, H3C11, H3C12, H3C13, H3C14, H3C2, H3C3, H3C4, H3C6, H3C7, H3C8, H4C1, H4C11, H4C12, H4C13, H4C14, H4C16, H4C2, H4C3, H4C4, H4C5, H4C6, H4C7, H4C8, H4C9, HASPIN, HAT1, HCFC1, HDAC1, HDAC10, HDAC11, HDAC2, HDAC3, HDAC4, HDAC5, HDAC6, HDAC7, HDAC8, HDAC9, HELLS, HINFP, HJURP, HLCS, HLTF, HMGA1, HNF1A, HUWE1, IDH1, IDH2, ING2, ING3, INO80, ITGB3BP, JADE1, JADE2, JADE3, JAK2, JMJD1C, JMJD6, KANSL1, KANSL2, KANSL3, KAT2A, KAT2B, KAT5, KAT6A, KAT6B, KAT7, KAT8, KDM1A, KDM1B, KDM2A, KDM2B, KDM3A, KDM3B, KDM4A, KDM4B, KDM4C, KDM4D, KDM5A, KDM5B, KDM5C, KDM5D, KDM6A, KDM6B, KDM8, KLF1, KMT2A, KMT2C, KMT2E, KMT5A, KMT5B, KMT5C, KNL1, L3MBTL2, LIMK2, MACROH2A1, MACROH2A2, MAEL, MAP3K12, MAP3K8, MASTL, MBD1, MBD2, MBD3, MBD4, MBIP, MCRS1, MEAF6, MECOM, MECP2, MEN1, MGMT, MIS18A, MIS18BP1, MORF4L1, MORF4L2, MTA1, MTA2, MTA3, MYB, MYC, MYSM1, NAP1L3, NAP1L4, NASP, NAT10, NCOA1, NCOA2, NCOA3, NFRKB, NIPBL, NPM1, NPM2, NR3C1, NSD1, NSD2, NSD3, OGA, OGT, OIP5, PADI4, PAK1, PAK2, PARG, PARP1, PARP2, PARP3, PBK, PBRM1, PCGF6, PCNA, PHF10, PHF20, PHF8, PKN1, PPM1D, PPP1CA, PPP1CB, PPP1CC, PPP2CA, PPP2CB, PPP2R1A, PPP2R1B, PPP2R2A, PPP2R2B, PPP2R2C, PPP2R2D, PPP2R3A, PPP2R3B, PPP2R3C, PPP2R5A, PPP2R5B, PPP2R5C, PPP2R5D, PPP2R5E, PPP3CA, PPP3CB, PPP3CC, PPP4C, PPP4R1, PPP4R2, PPP4R3A, PPP4R3B, PPP4R4, PPP5C, PPP6C, PPP6R1, PPP6R2, PPP6R3, PRDM2, PRDM6, PRDM7, PRDM9, PRKAA1, PRKAA2, PRKAB1, PRKAB2, PRKAG1, PRKAG2, PRKAG3, PRKCA, PRKCB, PRKDC, PRMT1, PRMT2, PRMT3, PRMT5, PRMT6, PRMT7, PRMT8, PRMT9, PTPA, RAD54B, RAD54L, RAD54L2, RAG1, RB1, RBBP4, RBBP5, RBBP7, RBX1, RERE, RING1, RIOX1, RNF168, RNF20, RNF40, RNF8, RPS6KA3, RPS6KA4, RPS6KA5, RSF1, RUVBL1, RUVBL2, SAE1, SALL1, SAP130, SATB2, SETD1A, SETD1B, SETD2, SETD3, SETD5, SETD7, SETDB1, SETDB2, SETMAR, SIRT1, SIRT2, SIRT3, SIRT4, SIRT5, SIRT6, SIRT7, SMARCA1, SMARCA2, SMARCA4, SMARCA5, SMARCAD1, SMARCAL1, SMARCC1, SMARCC2, SMARCD1, SMARCD2, SMARCD3, SMARCE1, SMCHD1, SMYD1, SMYD3, SMYD4, SMYD5, SOX9, SPI1, SRCAP, STK10, STK4, SUDS3, SUPT3H, SUPT4H1, SUPT5H, SUPT6H, SUPT7L, SUV39H1, SUV39H2, SUZ12, SYCP3, TADA1, TADA2A, TADA3, TAF1, TAF10, TAF12, TAF5, TAF5L, TAF6L, TAF7, TAF9, TDG, TET1, TET2, TET3, TLK1, TNP1, TOP1, TOP1MT, TP63, TRDMT1, TRIM24, TRIM28, TRRAP, TTF1, TTF2, UBA1, UBE2A, UBE2B, UBE2E1, UBE2H, UBE2I, UBR2, UHRF1, USP16, USP21, USP22, USP3, USP36, USP7, UTY, VRK1, WDR82, YEATS2, YEATS4, YY1, ZFP57

Column: 13073_2020_724_MOESM7_ESM.xlsx-Sheet_1-Unnamed_1
Caption: above. The epigenetic regulators targeted by CLL-specific microRNAs are included in the Additional file **7**  Table S6, list of epigenetic regulators being targeted by CLL-specific microRNAs
Genes (335): ADARB1, ADRB1, AFDN, ANKRD28, ANKRD52, ARID1A, ASH1L, ASNSD1, ASXL1, ATMIN, ATRNL1, ATXN7, ATXN7L1, ATXN7L2, ATXN7L3, ATXN7L3B, BAP1, BARD1, BAZ1B, BAZ2A, BLTP3A, BLTP3B, BNIP3, BNIP3L, BPTF, BRCA2, BRPF3, BTAF1, BUB1, BUB1B, CAMTA1, CAMTA2, CARM1, CASZ1, CBX3, CBX4, CDK17, CDK2, CDK2AP1, CDK5, CDK5R1, CDK5RAP1, CDK5RAP2, CDKN2AIP, CDYL, CENPH, CENPI, CENPK, CENPN, CENPO, CENPQ, CHCHD10, CHD1, CHD2, CHD3, CHD4, CHD6, CHD7, CHD8, CHD9, CHEK1, CHUK, CLOCK, CREBBP, CXXC1, CYBRD1, DDB1, DNAAF5, DNMT1, DTX3L, DUSP1, DUSP10, DUSP11, DUSP16, DUSP3, EED, EHMT1, EOGT, EP300, EPC1, EPC2, ERCC6, ERCC6L, EYA1, EZH1, EZH2, FOSB, FOSL1, FOSL2, FOXA1, FYRD1, GABRB1, GABRG1, GADD45A, GATAD2A, GATAD2B, GRB10, GRSF1, GSK3B, GTF3C4, H2AC12, H2AC14, H2AC15, H2AC17, H2AC20, H2AC21, H2AC25, H2AC4, H2AC6, H2AJ, H2AX, H2AZ1, H2AZ2, H2BC11, H2BC12, H2BC15, H2BC17, H2BC21, H2BC26, H2BC5, H2BC9, H3-3B, H3-5, H3C2, H3C3, H3C4, H3C7, H3C8, H4C1, H4C13, H4C14, H4C3, H4C4, H4C8, HASPIN, HAT1, HCFC1, HDAC1, HDAC2, HEATR1, HEATR3, HEATR5A, HEATR6, HELLS, HJURP, HLA-DRB1, HLCS, HMGA1, HSPBAP1, HUWE1, IDH1, IDH2, ING3, INO80C, INO80D, JAK2, JMJD1C, JMJD6, KANSL2, KANSL3, KDM1B, KDM2A, KDM2B, KDM3A, KDM4B, KDM5A, KDM5B, KDM5C, KDM6A, KLF10, KLF11, KLF16, KMT5B, KNL1, KREMEN1, MACROH2A2, MASTL, MATR3, MBD1, MBD3, MBD4, MBIP, MBTD1, MECP2, MEN1, MIS18A, MIS18BP1, MLLT10, MLLT6, MORF4L1, MORF4L2, MTA1, MTA3, MYB, MYBL1, MYBL2, MYC, MYSM1, NAP1L4, NASP, NCOA1, NCOA2, NCOA3, NFRKB, NIPBL, NPM1, NR3C1, NSD1, OGT, OIP5, PAK2, PARP1, PARP15, PARP16, PARP2, PBK, PHF10, PHF20, PPARGC1A, PPM1D, PPP1CA, PPP1CB, PPP1CC, PPP2CA, PPP2CB, PPP2R1A, PPP2R1B, PPP2R2A, PPP2R2D, PPP2R3B, PPP2R5B, PPP2R5C, PPP2R5E, PPP3CB, PPP4C, PPP4R1, PPP4R2, PPP4R3A, PPP4R3B, PPP4R4, PPP6C, PPP6R3, PRKAA1, PRKAA2, PRKAB2, PRKAG1, PRKCA, PRKDC, PRMT1, PRMT3, PRMT6, PTCHD1, PTPA, RAD54L, RAD54L2, RB1CC1, RBBP7, RBX1, RERE, RING1, RNF168, RNF20, RNF207, RNF8, RPS6KA3, RPS6KA5, RSF1, RUVBL1, SAE1, SALL1, SETD1A, SETD1B, SETD3, SETD5, SETD7, SETDB1, SIRT1, SIRT4, SMARCA1, SMARCA5, SMARCC1, SMARCC2, SMARCE1, SMYD3, SMYD5, SRCAP, SRSF1, SRSF10, SRSF11, STK4, SUPT6H, SUV39H1, SUZ12, TAF1, TAF11, TAF13, TAF15, TAF1B, TAF1D, TAF5, TAF5L, TAF7, TAF9B, TET2, TET3, TLK1, TNFRSF10B, TNFRSF10D, TNFRSF11B, TNFRSF12A, TNFRSF13C, TOP1, TRIM28, TRRAP, TUBA1A, TUBA1C, UBAP1, UBE2E1, UBE2H, UBR2, URB1, USP22, USP3, USP31, USP33, USP36, USP38, USP7, WDR82, XTBD1, YEATS2, YEATS4, YY1, YY1AP1, ZCRB1
